Source: Rummagene, which extracts columns of genes from supplementary tables. Genes are given as human symbols even where the study used another organism, and not in the table's order.

Genes (1148): PTDSS1, MMP9, HMGXB4, CKS2, MYO9B, DNMT1, GLA, FCER1G, SLC2A4, CNTFR, RHOH, HTRA1, SLC2A3, NKG7, FRAT2, C1orf198, OTULINL, SLAMF7, HSDL2, ARHGDIB, C1S, SLC27A5, PLTP, NUPR1, MLLT11, LRRC17, VAMP8, EGFLAM, RUBCNL, COX6B2, ALDH6A1, NDUFAF2, SLC7A7, IL18, LGALS12, FAM171A1, APOE, ABCC1, MAP3K5, COA5, MRPL45, IL18R1, AHR, FGFRL1, KLC2, SNRPA, DTL, AEN, GRPEL1, CABLES1, PDK2, HMMR, PLIN5, CORO2B, SAMD13, BNIP1, COQ3, ABCC3, VAV3, EIF4EBP2, ISCA2, FN1, TF, RIOK2, MCUB, MACROD1, LPCAT2, KIF23, MNDA, ALDH1L1, CNOT10, LILRA3, ASPM, IDH2, ITGA5, TAMM41, SLC1A3, SPA17, RWDD2A, RAB31, MCOLN3, POLR3C, CPA4, LACTB2, AOX1, ADHFE1, PILRA, ARPC2, MESP1, CENPV, EEIG2, SLC7A6OS, LRRC25, MSR1, DEF6, SLC9B2, SLC25A37, ST6GALNAC1, MCM6, PTPRJ, SULF2, NXF3, CTSB, NCKAP5, KLHL6, DAG1, CDC6, ECI2, SLC35G1, TMEM38A, GGCT, MAP1LC3C, BPHL, GRB2, SLC19A2, ATP2B1, CD300A, IGSF6, FHOD3, MS4A6A, PJA1, EGR2, JCHAIN, ODAD3, CPNE4, CCL5, CDKN1C, HLF, NET1, SACK1D, PTTG1, SRGAP2, BASP1, COXFA4L3, GRIN3A, FAM161A, TNMD, ASGR1, FCHO1, RGS20, GPR183, PTPN7, ACVR1C, TAGAP, MXRA5, PYGM, SPP1, GMIP, ASF1B, IL7, SPATA13, COQ9, DENND1C, LYZ, ABHD5, HLA-DRA, BNIP3, SFXN2, ZYX, SDHB, TFEC, CPA3, ELOF1, AZI2, BLOC1S2, YBX2, KIT, UFSP2, GPR39, PLCG2, DUSP4, MDH2, IL1RN, STOX1, SASH3, SIT1, SH3BGRL3, SIRAL1, GLRB, DEPDC1, ITGB5, GTF3C3, CMA1, NLK, MICAL1, FH, SLC7A5, BTBD8, FLNA, HPRT1, EPB41L4B, RGS3, STC2, PNMA8A, TGFB1, COL12A1, SFRP4, SLC45A3, ZNF91, C8orf34, CD74, OR10H2, HSD17B8, SIX5, CCDC142, IL10, RUNX3, VAV1, LILRB2, CALD1, CCR1, COTL1, CD3G, P4HA3, ITGAX, CD9, FYN, SAMD4A, GNG7, BBS12, CCDC50, MYH2, KCNJ2, PTAFR, BMAL2, ALDH8A1, PHB2, GNLY, CORO2A, HHEX, RGS17, AQP9, MAN2B1, HK3, DNAJC27, ALPK3, ARHGAP30, FERMT2, OAZ3, PREX1, IL7R, TCEA3, SPRR1A, CAVIN1, ATG16L2, AASS, ROM1, HAAO, ZNF334, CIDEA, SH2D4A, SCAI, COQ7, LOX, TNFRSF10C, GPR171, FXYD1, TYRO3, ADAM17, MAMDC4, PHKA2, GLIS1, PLPPR3, LCK, TASL, NSA2, SMAD1, HDC, HLA-DPB1, ACTA1, C1orf162, USP30, PLXDC2, CXorf65, SLC7A10, CSF2RB, CD1C, HSF1, ITGAL, PKD1L2, TM7SF2, PMM1, P2RX1, HAPLN3, GNB4, CWC15, IGFN1, SERPINB8, ING4, INSYN1, CETN3, PLEKHA1, MSC, SH2B3, PLA1A, HS3ST2, WDFY4, GLIPR2, MS4A7, LGI2, C5AR1, DYRK2, ADGRG2, MRPS7, TMLHE, PDLIM1, CDHR3, NCAPH, RGS10, SHKBP1, PFKFB3, NPR1, SELP, FCN2, ECSIT, CIROZ, MED9, PDLIM3, ARMCX5, VNN2, NAALAD2, CD14, TNFRSF11B, GLYCTK, EVI2B, MYO1F, XXYLT1, KIF19, RAB32, GPR62, NCS1, OPLAH, VCAN, SAMD9, SMIM43, OXNAD1, TBX21, MRPS22, SDHAF1, C1orf50, IL15, VDR, ETV6, BLNK, TARS3, RDH10, KLF12, ANKAR, IVD, GLUL, VASP, SF3A3, MCU, RC3H1, SPHK1, PPP1R16A, GARIN5A, ICOS, PLA2G7, CHST11, SPI1, DAPK2, ALOX5, DOCK2, OPN3, TNFRSF11A, COL6A6, NDUFS3, UBTD1, PARP12, LAPTM5, ARHGAP22, CD28, MRM3, ANKRD28, SPRR1B, CECR2, SIPA1L1, ATXN7, RBM18, CARD6, MRPL58, MOGAT1, PLEK, ZNF267, NEXN, FAM124B, ZNF141, TGDS, MRPS31, ETV7, HSPB8, NLRC4, HLA-DPA1, BKGD, RNF182, CXCL2, NDRG4, BCKDHA, LGALS9, DEPP1, MOCS1, NFU1, TIGAR, RGS22, ADSS1, MLX, PDP2, CD248, RCE1, LIN7A, PALLD, PXMP2, ACSS2, HSD11B1, RABGGTB, BMF, NRP2, HAVCR2, LCP1, MYO1G, SEC24B, SNCAIP, RFXANK, APOBR, CFH, PLAC8, LRRFIP1, TUBB2B, GLIPR1, MRPL9, BAG3, PHACTR3, CXCR4, PYCARD, NPTX2, BUB1B, FAM184A, GZMH, FAM120C, S100A1, LBP, THADA, TEKT5, KCNAB2, HMOX1, UBP1, CCL13, HSPBP1, HCST, EXT1, ADISSP, TBC1D10C, FCGBP, GPR137B, CCN2, CLEC2B, ALPP, CTSS, MAMSTR, NLRP3, CPNE5, CRTAC1, ANTXR1, SGIP1, YPEL1, TMEM176A, ARPC1B, P2RX5, MFHAS1, SLC25A23, FCER1A, SULT1A1, PAM16, ADCY7, ST14, TRIM68, AUTS2, MOXD1, SENP8, SIGLEC9, CDKN3, HCK, NEFH, RPS6KA1, RBP1, PACC1, KIF2C, CTSZ, RGS18, BTLA, EDF1, CACNA2D3, PHLDA2, CLU, CD33, GPR158, KCNQ3, ECT2, KLRB1, AUH, IRF5, FAM20A, SPTB, TRIM22, FGF1, NCKAP1L, NETO2, DOK6, COL24A1, POLRMT, AVPI1, SLC41A1, CCNB1IP1, ZDHHC20, RAC3, CLYBL, CACNA2D1, CDNF, MRPL37, KYNU, PTPN6, MVP, LRRK1, RORB, LST1, ZFAT, CCL2, TSPAN33, SYK, DHRS9, RPS27L, PTPRC, ACSS3, CSGALNACT2, PDE8B, VOPP1, CD3D, TNFAIP3, CACHD1, RGMB, SLC43A1, WIPF1, CXCL5, ACSL1, CHST15, NLRP12, RPAP1, DOK2, ADAMTS10, ARL11, HADH, C11orf21, EFHD2, FPR3, RASSF5, ACADS, STING1, TMEM154, FCGR2B, IARS2, MRTFB, SERPINI1, RNASET2, SPOCD1, SAMD5, CX3CR1, MPP1, C2, VEGFA, NUF2, HLA-DQB1, CCL23, SERPINA3, TEX2, LVRN, HTR2B, CCR5, MRPL16, ZCWPW1, PCBP3, LRPPRC, ELOVL3, PSMA5, ARFRP1, RNF141, LPIN1, STK17A, NIPSNAP3B, LEPR, TKTL1, CXCL3, FRMD1, TMEM25, SLA, TNFRSF1B, TMCC2, CORO1A, COL14A1, BCAT1, P2RY8, GALNT1, SYNPO2, ASPN, CDK1, CCR7, SLC37A2, PKP2, LILRB3, NRIP3, IKZF1, IL2RB, ABCC2, DOK3, TLR1, CD53, GZMA, IGLL5, SCO1, SIRT1, GRK3, LYN, THBS1, MRPS9, PFDN2, PLCXD1, OSBPL3, E2F1, HTATIP2, SLC4A4, SUPV3L1, DGKA, MSTO1, MYOZ2, ISOC1, PTPRZ1, PHF3, PGAM2, PPARG, DCXR, TNFRSF10D, EVI2A, PECAM1, PCCA, KCNJ15, CCL18, ITGB2, F13A1, CD109, TUBB2A, AZGP1, TLR7, RFFL, CRLS1, SCN5A, C1QB, SMYD5, TNC, IMPA2, TTC27, EPHX3, CCDC88A, BHMT, C1orf35, FHL2, CYP3A43, NPB, BACE2, PRKCB, DUSP10, TMC5, GNG2, CMKLR1, CD8A, PWWP3B, SHISA6, PCBD1, CYTIP, MLST8, C3AR1, DNAJC19, SYNC, MICALL2, FAM13A, TIPE2, MOCS3, LCP2, HPD, PHACTR1, C1QTNF7, ERP27, IL1B, CXCL1, RELT, PCK2, ZMYND12, GKAP1, APIP, PLIN3, RNF24, RCAN3, GYG2, PANX1, NPL, AQP1, CXCL16, C6, SYTL1, HIGD1B, MRC1, JAML, CD247, GKN1, ALB, ARL4C, PC, CDKN2C, MELK, LAMP3, SGMS2, PI3, CCNF, EYA1, ABCA3, SLC25A1, DMRT2, LY75, ELF4, LRRK2, MN1, PARVG, OLFML2B, CCL4, MRPS33, CPEB4, VDAC2, CST3, NQO1, RASL10B, ESR1, CALCRL, MS4A14, DPEP2, BTNL8, RAI2, ANG, GAL3ST2, NCF2, CLMN, HSD17B10, CCND1, HIVEP1, GASK1B, SLC9A7, MBOAT2, CLPP, EEF1AKMT2, CCDC3, BCKDHB, APOM, SPMIP6, FCGR2A, TXN, CTH, GPD1L, PMFBP1, CEP70, RAB6B, MSL3, FHL3, NPR3, CAPN7, SCIN, LIME1, SLC15A3, KCNA2, SLC31A2, DHODH, MRPL38, ARRB1, GSDMB, BIRC3, ACACA, CYB5A, DAB2, AP1S2, ITIH5, AIF1, LDHD, LCE3D, HEMK2, SCRN2, BMP6, RORC, MMUT, CDKN1A, MORN1, NDUFB8, ADAM10, RAD51, DIO2, GBP5, AMPD3, FYB1, ARRB2, BMP2K, SUSD2, ZMAT3, GPR153, PROS1, TXNRD1, GMCL1, S100A4, FBXL20, CCT4, ACP5, CLIC6, IFTAP, NCEH1, TIGD2, HSH2D, RP2, POLD3, IER5L, ITGAM, THYN1, DNAH9, BOK, HLA-DMB, CD2, FEZ1, PHGDH, RAB33A, ZNF579, PDHX, PDE4B, TTC39C, IL1R2, CDCP1, KIF21B, GABRD, PAG1, TAF13, CHIT1, ARHGAP4, S100A2, NAT14, SIRPB2, VPS72, RAB37, IQGAP2, TREM1, SAMSN1, CENPE, FOLR2, PKD2, MYD88, POPDC3, PCDH19, UGT2B4, DAPP1, MYOF, NIBAN1, INHBA, SHTN1, GINS3, EIF4EBP1, GRN, TGM1, SNCA, MIF, NDUFA8, ALCAM, FKBP1B, NTAN1, TREM2, CYTH1, RASSF2, RAC2, ASPNAT, ARHGAP9, STBD1, PTPN3, CCDC59, KIF5B, BICD1, GFAP, LPAR2, STAMBPL1, VGLL3, LILRA4, MORC4, UHRF1, JPT1, PECR, KCNE2, CD52, FAM110A, ST3GAL6, STON1, HOXA5, SERPINE1, ADORA3, ADRA2C, IFI16, FGR, EIF3H, PTPRE, ETFA, CDH11, HDAC9, SELE, ZNF205, EXOC6, IRS1, MFSD1, PRG4, PLEKHO1, GPN2, TNNI2, CETP, ENAH, GPT, INPP5D, ATP6V0B, KCTD12, NDUFB10, SLFN12, ZNF268, MYH1, LRRC1, SNX10, FERMT3, HROB, MPEG1, LY96, SLC27A2, CENPF, IL18RAP, ORMDL3, GPR84, USP51, MS4A2, BIRC5, CD69, CCL26, COL8A2, LIPT1, GAS2L3, CHI3L1, SFT2D2, GCNT1, CASP6, PLAUR, CATSPER3, SLC16A5, FMNL1, CISH, SYTL2, NCF4, HOMER3, SELPLG, BMP3, HYI, CFAP68, BMP4, GATD3, RASL11B, CDC45, DBP, CFDP1, PTPRO, SLIT2, MTPAP, ARHGEF26, CSF1R, RGS1, SLC19A3, SUSD1, SULT1A2, UBE2C, GCHFR, TXLNB, TMEM71, IL6R, SLAMF8, NTN3, IL4R, CHSY1, NOL9, CKS1B, IL10RA, PAXIP1, BHMT2, CFP, TSLP, TPSAB1, IL4I1, TRIM47, PTOV1, TANC1, C6orf58, ITGAV, TMEM158, ROBO1, APEX2, EPDR1, PBX4, CHN1, RAB7B, RAB3C, HRH1, CA3, KPNA2, APOBEC3B, KLRF1, CHODL, VSIG4, FAT2, PTPRU, ASGR2, TYROBP, DNAJB4, C1QC, CREB3L1, MRPL44, RNASE6, FLNC, STK38L, LIMD2, CHKA, ACACB, PSTPIP1, RPF2, CYC1, S100A12, GNAI1, GPHN, COPS2, GAPT, POLR2I, SPATA7, DHRS3, P2RX7, BCAT2, ADAP2, APOB, BUD13, CLEC4A, TMEM120A, SCARA3, CTSG, PTPMT1, SLC20A1, ANKDD1A, CDC20, CLEC10A, FGFBP1, LTB, SLC38A3, PEMT, DKK3, S100A8, TAGLN, CITED2, LMOD1, PMAIP1, GSTA4, TUBB3, KIAA0930, CSGALNACT1, TNF, GPR65, PIP4K2A, CD1D, MAGI2, TPD52, EGFL6, STMN2, S100A9, ARHGEF18, TRAF3IP3, PDHA1, PLAG1, STK31, DIAPH1, SYT17, BCL2A1, ADGRE2, UCHL1, ACADL, BTK, ZC3H12D, COQ8A, CYTH4, NECAB1, ECHDC2, ABCC5, HCLS1, ECHDC3, NPY1R, FASN, CYFIP2, SLCO2B1, MRPS18A, OXA1L, PRIM2, CD48, PHLPP1, MGAT4A, CD163, CCND2, ZAP70, CCL19, MYO5A, PCLAF, CYBB, ADAM19, PPP1R1B, ZMYND15, RPP38, PXDNL, PRLH, AFG2B, GPR162, PAGE4, GIMAP2, IZUMO4, PRTFDC1, OR10H1, COMP, CD37, LY86, ECI1, PFKP, ANGPT2, PLEKHO2, IGSF21, OSCAR, VNN1, CD72, EDN1, AKR1B10, MAP1B, CNKSR2, GPT2, ANKRD53, TMEM52
Column: 41598_2025_85825_MOESM1_ESM.xlsx-Sheet1-Table_S1_DEGs_of_OB_and_AS

Genes (1037): STK10, GPR20, HACD1, CD300C, TREM1, ATP6V1A, GADD45G, FMO3, HMOX1, MAP3K14, GAS2L3, VASN, GARIN5A, HCAR3, RRM2, SLC67A1, EMILIN2, KANK1, MYLK, MYH11, HP, CD37, CSTB, MAP1B, FOXC1, MREG, RBM47, SVIL, MT1M, ADA2, PLA2G7, PPIF, CPNE7, HES4, SCRG1, PTPN6, GRAMD4, COL6A3, PPARGC1B, CCR5, ARHGAP45, LGALS9, IGFBP1, NAGK, SOST, LPAR5, FILIP1, P2RX7, SYNC, EFHD1, PLA2G2A, TNNT1, CNTN4, SEL1L3, LGMN, CD3G, LOXL2, MPP7, IBSP, ARRB2, HLA-DPB1, WASF3, LAMP3, ABCA8, INPP5A, RSAD2, CDT1, PACSIN3, ANO5, NPR1, ZMIZ2, NXF3, CLDN23, SMAD9, NFAM1, ADA, ALOX5AP, SCD, SCARA3, MYOZ1, PTK2B, FAM110A, SKAP1, CLEC5A, SERPINA1, CEBPE, CD27, IFI44L, SCARA5, TIPE2, LUM, LAT2, MYO1F, JAK3, LRCH2, GRK3, NOX4, ADAP2, SGCE, COL10A1, TDO2, LONRF2, SAMD9L, NT5DC3, IRF5, SH3BGR, IFIH1, AIM2, HAVCR2, ITGA7, TNFSF13B, RYR3, RNASET2, SLA, KCNN4, ADRB2, FBLN1, LILRB3, ID2, MMP1, FHOD1, COL15A1, LCK, ITLN1, TGFBI, FERMT3, SUSD1, CHRDL1, PLIN4, DOCK2, ARHGAP25, SYNM, S100Z, IGFLR1, C1QTNF7, PLTP, C16orf54, VNN2, SCO2, COXFA4L3, CD53, IL1B, FRK, PCDH12, ADAMTS8, ADRA1B, TP53I3, VSIG4, LSP1, CD83, NPR3, ZNF683, ARHGDIB, C5AR1, AQP9, CORO2A, IGLL1, PIK3AP1, HS3ST1, GPRC5A, RNF135, IL17B, LPXN, TBC1D2, PMAIP1, CASQ2, SORBS1, ITM2C, RNF44, OAS1, MILR1, PLD3, MFSD1, CXCL12, TCEAL2, HLA-DRB4, TIFAB, HLA-F, TYROBP, PERP, SMPDL3A, ADH5, SH2D3C, SIGLEC1, OSR1, IFIT3, HLA-DQB2, PCLAF, CXCL10, ARHGAP27, SLC16A10, MGST1, CAMK2G, CCL13, CCDC88B, SH2B3, ASPN, ASPHD1, STMN2, AP1B1, SLC29A3, BCL6B, KCNMA1, PARP12, SHC4, LAPTM5, FSCN1, CD3D, PSMB10, CX3CR1, RHOB, APOC1, BMPR1A, STAC3, NFIL3, CAP2, PLS3, SLC49A3, TTYH3, ACRBP, CCL18, TRPM2, RNASE6, UAP1L1, NTRK3, LYN, PARM1, HLA-G, TMEM176A, DNASE1L3, NAGA, PTPN21, PRDM1, KCNIP3, ECM1, EVI2A, NAP1L3, C1QA, ASPM, JPT1, MYO1G, SLAMF8, PLA2G15, ADAMTSL3, KCNJ5, CD52, MYL9, NCKAP1, LDOC1, HK3, AFAP1L1, HSPB8, KLK1, POPDC1, PARVG, TAGLN, ACP5, LILRA4, GZMB, ARRB1, KLHL6, TMEM176B, S1PR3, NKG7, TIMP4, GMFG, FHL5, XAF1, RNASE1, FCGRT, APOBR, GPNMB, RAB23, HDC, IDH1, SACS, IGSF6, TNNI2, BEX2, IL32, CSF3, RGS5, GPR160, ATP6V0B, LIMCH1, CRTAM, CD300LF, USP53, VNN1, TSPAN33, PPP1CB, BTK, HRC, SRRM4, SPINT1, CYP27A1, FBP1, FSTL3, ZBTB16, MS4A7, PRUNE2, LPP, CHI3L1, PKD2L1, HOXB6, CAPG, EGFL6, CXCL5, NXPH3, PDZRN4, AMPH, SLC15A3, CFP, H1-2, C16orf89, LMOD1, CPE, GALNT17, FBLN5, FYB1, CXCR2, PLEK2, CD84, PLCG2, GUSB, HLA-C, RERG, NECAP2, ABCG1, PTPN7, FOLR2, FCHO1, ADORA3, UCP2, SCIN, THY1, MSX1, TCEAL1, IMPDH1, PDE6G, NCKAP1L, RASSF4, ACADL, GPR68, FMNL1, CD300A, DENND2D, RPA4, RASGEF1B, TTLL7, PDGFB, HEXB, DOCK8, MYL2, RRAS2, RYR2, LY86, NPL, CXCL14, RHEBL1, HLA-DQB1, GADD45A, CCL5, PPBP, ITGAL, ARID3A, EVI2B, RGL4, TIMD4, GNG12, BLNK, TCN2, IFI27, SLC40A1, SGK1, RCAN2, LIMK1, CD163L1, MEI1, TAGAP, SHANK3, DUSP26, KCNJ2, LILRA2, SELL, F13A1, TRIM58, POSTN, TNF, PLEKHO2, GZMH, FGF2, WDR81, IFIT1, HS3ST2, PTPN22, FKBP15, TMEM61, CILP, PTPRCAP, CHODL, ELL2, FGL2, CPA3, HEXIM1, CTSA, ITGB1BP2, IL18, CORO1A, CLIC4, IL21R, TEAD3, CKB, MS4A4A, SERPINA3, SNCA, GRK2, OGN, RBPMS2, PLCE1, SLCO2B1, GNA15, MOB3A, CMTM3, CD40LG, CSDC2, COL3A1, LEF1, HRCT1, PPP1R12A, HBQ1, PHGDH, ADAMTS4, DENND1C, NTF3, MAPKAPK3, PRKCD, OSBPL3, PLCB4, TNFAIP2, TAFA5, MSR1, ATP1A2, CKMT2, TCIRG1, WFDC1, EGR2, ARHGAP30, ALOX5, DTX3L, PIM2, MAF, PF4, MMP12, PTPRE, LGR6, MYO18B, SELENOP, TBC1D10C, CYTIP, ACOT4, CD28, CD74, OASL, DDX60L, PNOC, TIAM1, DPP4, CRISPLD2, PSMB9, DENND4B, FLI1, FCER1G, CCL4, EPB41L3, MZB1, BDNF, LY6H, PLN, SPON1, IQGAP3, HSPA6, KLRB1, CYRIB, IL10RA, NFYB, NEXN, TPM2, ADRA2C, KCNAB1, GPR84, HLF, VIPR2, TIMELESS, RGS18, CCRL2, TLR2, CARTPT, CCR1, MOXD1, ST6GAL2, C11orf96, HAMP, PDLIM3, LTB, DPEP2, NCEH1, TRIM25, GNAI1, NFKBIE, SLC38A7, KCNA5, DLX5, PPARG, DRAM1, ADAMDEC1, FGR, SEZ6L2, CTSD, DAB2, PLXNC1, CTSS, MYOT, CPVL, MPP1, MSRB3, CD6, RAC2, LPL, HSPB6, OAS2, MCOLN1, OLR1, VAV3, FERMT2, KCNK17, SLC16A6, FCGR2C, ADGRF5, XK, CEBPA, TMC8, ELN, TSPAN8, IFIT2, ADORA2B, CSF1R, ARHGAP9, IGFBPL1, RHPN1, PYCARD, TMT1B, FAM43A, GPSM3, LAIR1, BEX5, SECTM1, NICOL1, PLPP4, STK38L, AIF1, RAI2, VENTX, COL1A1, HLA-DRA, CHMP4C, KLF9, NUSAP1, IL7R, PPP1R12B, ADAMTS1, DAPP1, SPARCL1, CCR7, NPNT, MAN2B1, CIAO2A, BST2, SGCD, NAP1L5, ERRFI1, MPEG1, APOC2, AOX1, HLA-DQA1, SYNDIG1, SDSL, RCSD1, GIMAP2, F11R, PTGS1, GPR65, MYBL1, APCDD1, JPH2, PODXL, CALHM6, PSTPIP1, MT1X, NLRP12, RALA, PTAFR, LILRA6, SLC22A3, RUNX3, SYK, ITGAX, RASAL3, LGALS2, FABP5, SMTN, GPR137B, CARD6, BTC, HSPB7, EPSTI1, ROR1, C1QC, RBPMS, GULP1, SLC19A2, FLNC, RAB42, TYMS, SH3KBP1, PNMA8A, VCAM1, SLPI, MYD88, PTCRA, GDF10, VAV1, TNFSF13, APOBEC3G, ACTG2, WNT11, ITGB2, VIT, TM6SF1, TLR7, DES, RNF125, CARD16, TMEM51, DUSP6, TMOD1, C1orf162, NOD2, FCGR2A, CPNE5, CSK, PBX4, SLC17A9, KCNAB2, RASL12, PRAG1, PCOLCE2, GZMA, PIK3CG, PHYHIP, IL17RA, DMPK, APOE, ZNF385A, ATG16L2, IKZF1, SELPLG, SMAP2, SUSD5, HRK, STAB1, FXYD1, TRIM14, TRPV2, LILRA3, LY96, SFRP1, CNTN1, FGF13, SGCA, COL1A2, SAMSN1, RNF149, CTSZ, HLA-DMB, NECTIN4, HPR, SLC7A7, C3AR1, TMEM35A, AMIGO2, APBB1IP, KCNMB1, LIPA, ANGPTL1, AVPR1A, TACC2, MYO7A, COLEC12, PCP4, SLMAP, LILRB4, PAG1, CRYAB, MNDA, MRAP2, ACTA1, NCF1, PAQR5, AKAP12, BAG2, VMO1, RELT, CA2, CACNA2D4, PI16, IGFBP6, HTRA4, PPP1R9A, CXCR3, LRRC8D, CD14, ADCY7, PLAU, NAGPA, FGD3, TREM2, PFKFB4, C2CD2L, SLC2A6, SYNPO2, MAP4K1, HEY2, PGR, TLR1, TPM1, BID, SHISA3, PDE8B, LAYN, MATK, JCHAIN, GPR34, RAMP1, NPC2, REEP4, GRB14, ALDH1L1, MRC1, TK1, C14orf132, DACT3, BCAT1, SCARB1, TFCP2L1, FIBIN, SNX10, CNN1, HLA-E, HBB, CA12, HVCN1, CDH19, CCL7, CLEC11A, PSAP, LMCD1, RTP4, DHRS9, RASD1, ARL4C, DDIT4L, S100A10, ITGAM, SLAMF7, COTL1, UNC5B, GUCA2B, MAPK13, C3, PLP1, KCNE3, TNS1, CASP1, RASL10A, WDFY4, BIN2, TCEAL7, SDS, HILPDA, PCOLCE, TMEM100, EFHD2, CD36, DNAJB5, NLRP3, TMEM47, CMTM7, APOD, PGM5, TFPI2, GIMAP6, C1QB, ITGA8, TC2N, SPP1, NAIP, MFAP4, MYOCD, HPGDS, HJURP, BAMBI, TMEM200A, GBP5, LCP2, WEE1, MCAM, IRF8, C2, HHEX, MGAT4A, NCF2, P2RY8, BMP2K, KMO, RHOH, GALNT6, PTPRC, PARP14, PLXND1, RCAN3, ITGB7, BATF, MMP7, FOSB, P2RX4, MAP3K11, MYEF2, SLC36A1, MARCKS, HPSE, MTUS2, IL1RN, ABCA7, SLC16A5, ALDH1B1, HLA-B, SIRPA, PKD2, CD180, GLA, NET1, ADAMTS14, CNTN3, KRT18, GPIHBP1, LHFPL2, GAA, MMP19, GCNT1, TMEM86A, GIMAP7, RGS19, LPAR1, MYOZ2, IRAG1, BCL2A1, ARHGAP22, CTSC, DOK3, TPST2, REEP1, SLC24A3, RPS6KA1, ADPGK, IL4I1, CHIT1, CFL2, PID1, NIBAN1, CTSB, CCR2, SEMA3D, MAP3K1, SASH3, INPP5D, CLEC4A, MXRA5, FNDC1, FTL, PPP2R2B, JAKMIP2, JAML, TNFRSF21, FUCA1, MYH10, MAFF, TMC6, CKS2, MXRA7, LRRN4CL, TACC3, CDKN2A, ATP6V1B2, PLCB2, SLC31A2, LDB3, B3GNT5, TFEC, SPOCD1, CD163, AOAH, STRA6, GIMAP8, CYTH4, ADGRE2, HBD, CTSK, SMPD3, MYO5A, NPY1R, ITGA4, FAM20A, MS4A6A, YAP1, ZWINT, CYBB, GZMK, GIMAP1, PLBD1, VAMP8, RAB9B, P2RY13, PGD, TSPAN2, PTTG1, NTN1, CST6, LILRB2, GCHFR, MYOC, ZNF469, ANGPTL7, UNC93B1, TPSAB1, HPSE2, SLC25A4, RHBDF2, ZGLP1, IRAG2, CMIP, TNFRSF10C, NCF4, DOK1, SHROOM3, RAB7B, ICAM3, RNF115, ARHGEF9, S1PR4, PVRIG, GMIP, CXCR4, SIGLEC7, CXCL16, TRAF3IP3, MMP9, PLXNB1, MX1, ALKAL2, UNC13D, CRTAC1, ATP6V0D2, PILRA, HLA-DPA1, HCST, CCNB2, MYOM1, ARHGEF26, CYBA, HAND2, CSRP2, GM2A, DSC2, GPX1, FCN1, RGS10, IL17D, IL2RB, RBP4, CXCL1, ADAM8, TSPAN4, VGLL3, FRMD4B, HCK, IGLL5, C3orf70, ABCC5, UAP1, RASSF3, LILRB1, CSF3R, MFNG, ABRA, PLD5, ITGA5, MS4A14, SLC37A2, IRF7, GIMAP4, SMPX, MAFB, FCGBP, ITM2A, PTGER4, BIRC5, SLC1A3, ANPEP, ASCL2, IL2RG, TES, TSPAN15, CTSH, RUBCNL, CORO7, SPI1, CYP4B1, MARCO, ST14, SIGLEC15, HCLS1, SRPK3, RASGRP3, CD33, HLA-DMA, LST1
Column: 41598_2025_85825_MOESM1_ESM.xlsx-Sheet1-Unnamed_1

Genes (55): RCAN3, NXF3, RUBCNL, ALDH1L1, FXYD1, GAS2L3, EGFL6, PHGDH, CHI3L1, PMAIP1, MXRA5, PTTG1, SAMSN1, COTL1, IL18, PILRA, PTPRE, VAMP8, BLNK, PBX4, SLC31A2, SLC19A2, SPOCD1, CD3G, ACADL, FAM20A, TLR1, FAM110A, FERMT2, GZMH, GARIN5A, NCEH1, LY86, CKS2, PLCG2, NPR1, MOXD1, JCHAIN, IGLL5, HS3ST2, ATP6V0B, SH2B3, CHODL, HDC, HHEX, EGR2, SLC16A5, ST14, TMEM176A, COXFA4L3, CXCL1, TPSAB1, RPS6KA1, CPA3, GNAI1
Column: 41598_2025_85825_MOESM3_ESM.xlsx-sheet1-Table_S3_Overlapping_genes_with_the_same_expression_trend_of_OB_and_AS

Genes (6): SPOCD1, CHI3L1, FAM20A, SAMSN1, CXCL1, PHGDH
Column: 41598_2025_85825_MOESM4_ESM.xlsx-Table_S2-Table_S4_Details_of_LASSO_result_of_OB_and_AS

Genes (19): PILRA, JCHAIN, SH2B3, CHODL, NPR1, HDC, HHEX, EGR2, SLC19A2, CKS2, IL18, PMAIP1, NCEH1, MXRA5, PHGDH, TPSAB1, SAMSN1, BLNK, PTPRE
Column: 41598_2025_85825_MOESM4_ESM.xlsx-Table_S2-Unnamed_1

Paper: PMC11742665
